Gene lists read by software from the paper's tables and supplementary files (Rummagene). Names were converted to human gene symbols, whatever the organism studied; row order is not kept.

Genes (30): TFRC, CYBB, VDAC3, SLC11A2, CP, GSS, LPCAT3, PCBP1, FTMT, ALOX15, SLC3A2, ATG7, TF, GCLM, PRNP, FTL, VDAC2, FTH1, NCOA4, GCLC, SLC40A1, SLC7A11, STEAP3, SLC39A8, ATG5, PCBP2, SLC39A14, GPX4, HMOX1, TP53
Column: 41598_2025_85321_MOESM2_ESM.xlsx-Sheet1-Table_Title_Supplementary_Table_KEGG_Pathway_Proteins_Related_to_Ferroptosis

Paper: PMC11701131
